Gene lists read by software from the paper's tables and supplementary files (Rummagene). Names were converted to human gene symbols, whatever the organism studied; row order is not kept.

Genes (950): ABAT, ABCB1, ABCB10, ABCB6, ABCD1, ABCG2, ACADSB, ACCS, ACE, ACSL3, ACSM5, ACSS1, ADA, ADAMTSL5, ADAP2, ADARB2, ADCY4, ADCY7, ADGRE1, ADGRF1, ADGRG5, ADGRG6, ADGRG7, ADH1A, ADRA2A, AFF2, AFF3, AGPAT3, AHCYL2, AHR, AICDA, AIF1, AIPL1, AIRE, AKR1B1, AKR1C2, ALDH1A2, ALDH5A1, ALDOC, ALOX15, ALOX5, ALS2, AMN, AMOT, ANG, ANGPT2, ANKLE1, ANKRD55, ANXA13, APMAP, APOA4, APOB, APOC3, AQP10, AQP11, ARHGAP15, ARHGAP31, ARHGEF3, ARID5A, ARL11, ASAH2, ASPM, ASS1, ATCAY, ATP10B, ATP10D, ATP1B3, ATP2A3, ATRN, AURKB, B3GNT5, B4GALT3, BAD, BANK1, BATF, BCL11B, BCL2L1, BCL6, BCO1, BDKRB1, BIN1, BLNK, BLTP3B, BPI, BPNT1, BRD3, BUB1B, C17orf78, C1orf162, C2, C2CD2, C3, C4B, C4BPA, C4BPB, C8orf34, C9, CA1, CA12, CA7, CABLES2, CAND2, CAPN5, CARD14, CASP6, CASQ1, CASS4, CAT, CBX2, CCDC181, CCK, CCL17, CCL19, CCL20, CCL21, CCL22, CCNB2, CCND2, CCNG2, CCP110, CCR10, CCR5, CCR7, CCR9, CD1B, CD1D, CD1E, CD2, CD200, CD226, CD247, CD27, CD28, CD2AP, CD300LF, CD302, CD38, CD3D, CD3E, CD3G, CD4, CD40LG, CD5, CD6, CD70, CD79B, CD8A, CD8B, CDA, CDC20, CDC45, CDC6, CDCA3, CDCA7, CDH23, CDH7, CDHR1, CDK2, CDKN1A, CDKN2C, CDT1, CEACAM7, CELSR1, CEMIP2, CEP78, CES1, CFAP20DC, CFB, CFH, CHI3L1, CHIA, CHN2, CHRNB1, CHST12, CHST13, CHST15, CHTF18, CIITA, CKAP2, CKAP2L, CKM, CKS1B, CLASRP, CLCF1, CLCN1, CLDN10, CLDN15, CLEC12A, CLEC4G, CLINT1, CLMB, CLVS2, CMAS, CMKLR2, CNDP1, CNNM1, CNR2, COMMD4, COXFA4L2, CPE, CPM, CPNE8, CPO, CR1L, CREB3L1, CREB3L2, CREB3L3, CRELD2, CRLF2, CRTAM, CSF2RB, CSTA, CTH, CTLA4, CTSL, CTSW, CUBN, CXCL10, CXCL16, CXCL2, CXCL9, CXCR3, CYP11A1, CYP1A1, CYP1B1, CYP26B1, CYP2B6, CYP2C18, CYP2D6, CYP2W1, CYSRT1, CYSTM1, CYTIP, DAPL1, DCTD, DDC, DEGS1, DEGS2, DENND2D, DEPDC5, DES, DHRS1, DHRS4, DIAPH3, DIO1, DLGAP5, DLL1, DNAH1, DNMT3A, DOCK10, DOCK9, DOK1, DPEP1, DRC10, DTX1, DUSP10, DUSP4, DUSP6, DYNLT3, DYRK4, E2F1, E2F8, EBF4, EDA, EDEM1, EEIG2, EHD3, ELK3, ENC1, ENPP2, ENPP3, ENPP5, ENPP6, ENPP7, EOGT, EPHB6, EPHX1, EPS8L1, ERMP1, ETHE1, EVI2A, EVI2B, EZH2, F2RL1, FABP1, FABP2, FABP6, FADS3, FAM110D, FAM162B, FAM171B, FAM222A, FAM43B, FAM81A, FAXDC2, FBN3, FBXL4, FBXO48, FCER1A, FCER2, FCGBP, FCRL5, FCRL6, FCRLA, FCRLB, FES, FGD6, FGF14, FGF19, FGFBP1, FGR, FIRRM, FKBP11, FLT3, FLVCR1, FMNL2, FMO3, FOLH1, FOXM1, FOXP1, FOXP3, FUT5, FXYD5, FYB1, FYN, G2E3, GABRA4, GADD45G, GAL3ST3, GALC, GALM, GALNT12, GATA3, GATA4, GATM, GBA3, GCA, GCG, GCK, GCKR, GCLC, GCNT2, GCNT4, GCSAM, GFI1B, GFRA3, GHR, GHRL, GIMAP8, GIP, GLDC, GLRX, GLS, GLTPD2, GLYCTK, GMNN, GNA15, GNB5, GPAT3, GPD1L, GPR155, GPR156, GPR15LG, GPR162, GPR174, GPR183, GPR34, GPR42, GPR65, GPR82, GPRIN3, GPX2, GRAP2, GRB7, GSDME, GSE1, GSTA3, GSTM1, GSTM3, GSTO1, GZMM, H1-5, HAP1, HEBP1, HEG1, HELLS, HEMGN, HENMT1, HINT3, HIPK3, HJURP, HLA-DQB1, HMGB2, HOMER2, HOPX, HOXA2, HOXA3, HOXA4, HOXA5, HOXA6, HOXA7, HOXA9, HOXB6, HOXB7, HOXB8, HOXB9, HOXC4, HOXD3, HOXD4, HOXD9, HRH2, HSD11B2, HSD17B6, HSPA2, ICOS, ID1, IDO1, IFITM3, IFNGR1, IFT122, IGF2R, IGFBP2, IGFBP4, IGLL1, IL12B, IL1RAP, IL21, IL2RA, IL2RB, IL4I1, IL6ST, IL7R, INPP4B, INPP5F, IRF5, ITGA2, ITGA4, ITGA8, ITGAD, ITGB7, ITK, ITLN2, ITM2C, ITPK1, ITPR1, JAK3, JAML, JCHAIN, JHY, KAZN, KCNA3, KCNC3, KCNE1, KCNE3, KCNH6, KCNIP4, KCP, KDSR, KHDC1, KIF18A, KIF18B, KIF22, KIF2C, KIF5C, KLF4, KLHL24, KLHL6, KLRG1, KMT2C, KYAT1, KYNU, LACTB, LAMA3, LARP1, LAT, LBP, LCP2, LCT, LDLRAP1, LEF1, LIG1, LILRB5, LIN7A, LIX1, LMAN1, LMO2, LMO3, LMO4, LPCAT3, LPIN1, LRP11, LRRC10B, LRRC19, LRRC75A, LRRC8C, LTA4H, LTBP2, LYPD8, LYZ, MAFF, MAN1C1, MAP3K15, MAP3K5, MAPK4, MAPT, MATN4, MCOLN2, MCTP2, MDFI, MDN1, MED25, MEF2B, MEGF9, MEP1A, METTL21A, MGAT5, MIDEAS, MIER3, MISP, MLC1, MLN, MMP1, MMP11, MMP25, MMP3, MMRN2, MNDA, MPP2, MPP4, MRNIP, MROH7, MSC, MSI1, MSMO1, MTMR7, MTR, MUC20, MUC4, MVB12B, MXD3, MYBL1, MYBPH, MYC, MYL4, MYO1E, MYO1F, MYO9B, NAALADL1, NANOS1, NAPB, NAV3, NBEAL2, NCAPH, NCCRP1, NDC80, NEIL3, NEK1, NEU3, NFATC1, NFE2L2, NFKBID, NIBAN1, NIPAL4, NLK, NMRK2, NMUR1, NOL4, NOTCH4, NPAS1, NPC1, NPW, NR0B2, NR1H4, NR1I3, NR3C2, NREP, NRROS, NSUN5, NT5DC2, NTS, NUDT4, NUF2, NUGGC, OSBPL10, OSTC, OTOP2, OVGP1, PACSIN1, PADI2, PAPSS2, PAQR5, PAQR7, PARP15, PAX9, PBK, PCDH11Y, PCDH15, PCED1B, PCSK4, PDE3B, PDIA5, PDK4, PDX1, PDZK1IP1, PEAK3, PERP, PFKFB1, PFKFB3, PGF, PGM2, PHACTR3, PHOSPHO1, PI3, PIGR, PIK3AP1, PIK3R5, PIM1, PIMREG, PIP4K2A, PKP1, PLA1A, PLAT, PLCG1, PLEK, PLEKHG3, PLIN1, PLK3, PLSCR2, PLSCR4, PLXNB1, PLXNC1, PLXND1, PMF1, PMFBP1, PNP, POF1B, POLD1, POLD2, POMZP3, POU2F3, PPP1R15A, PPP1R16B, PPP1R26, PPP1R3F, PRAG1, PRDM16, PRDX4, PREX1, PRKCH, PRMT2IP, PROCR, PROS1, PTER, PTGER4, PTGES, PTGR1, PTGR2, PTPRE, PTPRJ, PTPRR, PVRIG, PYGM, PYY, RAB27A, RAB27B, RAB37, RAD54B, RAD54L, RALGAPA2, RAP1GDS1, RAPGEF2, RAPGEF4, RAPGEF5, RARRES2, RASA3, RASA4, RASAL1, RASGEF1B, RASGRP3, RAVER2, RBMS1, RBP2, RCN2, REEP2, REEP6, REG3G, RETREG1, REXO5, RFESD, RGL3, RGS14, RGS18, RHEX, RIMBP2, RIMS2, RINL, RIPK3, RITA1, RMI2, RND1, RNF125, RNF128, RNF144A, RNF149, RNF183, RNF207, ROBO1, RORC, ROS1, RRM2, RUNDC3B, RUNX1T1, RUNX2, RXRG, S100G, S1PR1, S1PR5, SAMSN1, SATB2, SCAMP5, SCARB1, SCIMP, SCML4, SCN2B, SDK2, SDSL, SEC14L2, SEC24D, SELL, SEMA4D, SEPTIN3, SERPINA3, SERPINB9, SERPINE1, SERPING1, SERPINI1, SETD1B, SETD7, SFMBT2, SFTPD, SGPL1, SH2D1A, SH3BP2, SHCBP1, SHROOM1, SIDT2, SIGLEC10, SIPA1L1, SIPA1L2, SIX4, SKAP1, SLAMF1, SLAMF7, SLAMF8, SLC10A2, SLC13A1, SLC14A1, SLC16A6, SLC19A2, SLC19A3, SLC1A1, SLC1A4, SLC20A2, SLC22A13, SLC22A3, SLC23A1, SLC24A4, SLC25A4, SLC26A3, SLC2A7, SLC2A8, SLC36A1, SLC38A6, SLC45A4, SLC46A1, SLC4A3, SLC51A, SLC52A3, SLC5A12, SLC5A4, SLC5A9, SLC60A2, SLC6A14, SLC7A3, SLC7A8, SLC9A7, SLC9A9, SLCO3A1, SLFNL1, SMLR1, SNX31, SORL1, SPAG5, SPINK1, SPN, SPP1, SPTBN5, SPTLC3, SQLE, SRGN, SRL, SSBP3, SSX2IP, ST3GAL4, ST6GAL1, ST6GALNAC1, STAC2, STAP1, STARD5, STAT4, STMN1, STRA6, STX7, STYK1, SULF2, SULT1B1, SULT1C4, SUOX, SYPL1, SYT12, SYT2, SYT6, TAF4B, TAF6L, TAS1R1, TAS1R3, TBX21, TCF3, TCF7, TCN1, TDRD1, TEAD4, TEC, TENT5B, TENT5C, TESPA1, TET3, TFDP2, TFEC, TFF2, THBD, THBS4, THEMIS2, THNSL2, TIAM1, TIFA, TIGD3, TIMELESS, TLR7, TLR8, TM4SF20, TM4SF5, TM7SF2, TMCO4, TMED7, TMEM117, TMEM178A, TMEM204, TMEM215, TMEM229B, TMEM252, TMEM26, TMEM273, TMEM52B, TMEM61, TMEM65, TMEM71, TMEM74, TMEM86B, TMIGD1, TMPRSS15, TNFRSF11A, TNFRSF11B, TNFRSF17, TNFRSF4, TNFSF11, TNFSF13B, TNFSF15, TNFSF8, TNN, TOPBP1, TOX2, TPPP3, TRAF3IP2, TRAFD1, TRAT1, TREH, TRERF1, TRH, TRIM42, TROAP, TRPM6, TRPV2, TSPAN1, TSPAN13, TSPAN5, TTLL6, TUBA8, TVP23A, TWF1, TXK, TXN, TXNDC16, UBASH3A, UBASH3B, UBE2T, UBXN11, UGCG, UGT1A9, UGT2A3, UHRF1, UMODL1, UNG, UPB1, UPK1B, UPK3A, UPP2, VASH1, VAT1, VDR, VEZT, VIPR1, VPREB1, VPREB3, VXN, WDR76, WDR77, WEE1, WHRN, WWC2, XCL1, XKR5, XPNPEP2, XRRA1, XYLB, YBX3, ZAN, ZAP70, ZBTB7C, ZCCHC18, ZDHHC17, ZFR2, ZGLP1, ZNF175, ZNF366, ZNF467, ZNF608, ZNF618, ZSWIM9, ZWINT
Column: 41598_2018_27019_MOESM9_ESM.xlsx-diffexpr_genes_PPIvsPPJ-Unnamed_2
Caption: 3. The complete lists of DE genes is available in Supplementary Tables S6 to **S8**  Supplementary Table S8

Genes (800): ABAT, ABCB1, ABCB10, ABCB6, ABCD1, ABCG2, ACADSB, ACCS, ACE, ACSL3, ACSM5, ACSS1, ADA, ADAMTSL5, ADAP2, ADARB2, ADCY4, ADGRE1, ADGRF1, ADGRG5, ADGRG6, ADGRG7, ADRA2A, AFF2, AHCYL2, AHR, AICDA, AIPL1, AIRE, AKR1C8, ALDH1A2, ALDH5A1, ALDOC, ALOX15, ALOX5, ALS2, AMN, AMOT, ANGPT2, ANKRD55, ANXA13, AP3B2, APOC3, AQP10, AQP11, ARHGAP15, ARHGAP31, ARHGEF3, ARID5A, ASAH2, ASPM, ASS1, ATCAY, ATP10B, ATP10D, ATP1B3, ATP2A3, ATRN, AURKB, B3GNT5, B4GALT3, BAD, BATF, BCL11B, BCL6, BDH2, BIN1, BLNK, BLTP3B, BPI, BPNT1, BRD3, C17orf78, C2, C2CD2, C3, C4A, C4BPA, C4BPB, C9, CA12, CABLES2, CAND2, CAPN5, CARD14, CASP6, CASQ1, CASS4, CAT, CBX2, CCDC181, CCK, CCL17, CCL19, CCL20, CCL22, CCNB2, CCNG2, CCP110, CCR10, CCR5, CCR7, CCR9, CD1D, CD1E, CD2, CD200, CD247, CD27, CD28, CD2AP, CD38, CD3D, CD3G, CD4, CD40LG, CD5, CD6, CD79B, CD8A, CD8B, CDA, CDC20, CDC45, CDC6, CDCA3, CDCA7, CDH23, CDH7, CDHR1, CDK2, CDKN2C, CDT1, CEMIP2, CEP78, CES1, CFAP20DC, CFB, CFH, CHI3L1, CHIA, CHN2, CHRNB1, CHST12, CHST13, CHST15, CHTF18, CIITA, CKAP2, CKAP2L, CLCF1, CLCN1, CLCN4, CLDN10, CLINT1, CLMB, CLVS2, CMKLR2, CNDP1, CNNM1, CNR2, CNTNAP1, COMMD4, COXFA4L2, CPE, CPM, CPNE8, CPO, CREB3L1, CREB3L2, CREB3L3, CRELD2, CRTAM, CSF2RB, CTH, CTLA4, CTSL, CTSW, CUBN, CXCL16, CXCR3, CYP11A1, CYP1A1, CYP26B1, CYP2B6, CYP2W1, CYSRT1, CYTIP, DAPL1, DCTD, DDC, DEGS1, DEGS2, DENND2D, DEPDC5, DES, DHRS1, DHRS4, DIO1, DLGAP5, DLL1, DNAH1, DNAJB1, DNMT3A, DOCK10, DOCK9, DOK1, DPEP1, DRC10, DTX1, DUSP10, DUSP4, DYNLT3, DYRK4, E2F1, E2F8, EBF4, EDA, EEIG2, ELK3, ENC1, ENPP2, ENPP3, ENPP5, ENPP6, ENPP7, EOGT, EPHB6, EPHX1, EPS8L1, ERMP1, ETHE1, EVI2A, EVI2B, EZH2, F2RL1, FABP1, FABP6, FADS3, FAM171B, FAM222A, FAM43B, FAM81A, FAXDC2, FBN3, FBXL4, FBXO48, FCER1A, FCGBP, FCRL5, FCRL6, FCRLA, FCRLB, FES, FFAR3, FGD6, FGF14, FGF19, FGFBP1, FGR, FIRRM, FKBP11, FLT3, FLVCR1, FMNL2, FMO3, FOXM1, FOXP1, FOXP3, FXYD5, FYB1, FYN, G2E3, GABRA4, GAL3ST3, GALC, GALM, GALNT12, GATA3, GATA4, GATM, GBA3, GCA, GCG, GCK, GCKR, GCLC, GCNT4, GCSAM, GFI1B, GFRA3, GHR, GHRL, GIMAP8, GIP, GLDC, GLS, GLTPD2, GLYCTK, GMNN, GNA15, GNB5, GPAT3, GPD1L, GPR155, GPR156, GPR15LG, GPR162, GPR174, GPR183, GPR34, GPR82, GPX2, GRAP2, GRB7, GSDME, GSE1, GSTA1, GSTM3, GSTO1, HAP1, HCK, HEG1, HELLS, HEMGN, HENMT1, HINT3, HIPK3, HJURP, HMGB2, HOMER2, HOPX, HOXA2, HOXA3, HOXA4, HOXA5, HOXA7, HOXB6, HOXB7, HOXB8, HOXD3, HOXD4, HOXD9, HRH2, HSD11B2, HSD17B6, HSPA2, HYLS1, ICOS, IDO1, IFNGR1, IFT122, IGF2R, IGFBP4, IL12B, IL1RAP, IL21, IL2RA, IL2RB, IL4I1, IL6ST, IL7R, INPP4B, INPP5F, IRF5, ITGA2, ITGA4, ITGA8, ITGB7, ITLN2, ITM2C, ITPK1, ITPR1, JAK3, JAML, JHY, KCNC3, KCNE1, KCNE3, KCNH6, KCNIP4, KCP, KDSR, KIF18A, KIF18B, KIF22, KIF2C, KIF5C, KLF4, KLHL24, KMT2C, KYAT1, KYNU, LACTB, LAMA3, LARP1, LAT, LBP, LCP2, LCT, LDLRAP1, LEF1, LIG1, LIX1, LMAN1, LMO2, LMO4, LPCAT3, LPIN1, LRP11, LRRC10B, LRRC19, LRRC8C, LTA4H, LTBP2, LYPD8, LYZ, MAFF, MAN1C1, MAP3K15, MAP3K5, MAPK4, MAPT, MATN4, MCOLN2, MCTP2, MDFI, MDN1, MED25, MEF2B, MEGF9, MEP1A, MGAT5, MIER3, MISP, MLC1, MLN, MMP11, MMP25, MMP3, MPP2, MPP4, MRNIP, MSC, MSI1, MSMO1, MTR, MUC20, MUC4, MXD3, MYBL1, MYBPH, MYC, MYL4, MYO1E, MYO1F, NAALADL1, NBEAL2, NCAPH, NCCRP1, NDC80, NEIL3, NEK1, NEU3, NFATC1, NFE2L2, NFKBID, NIBAN1, NIPAL4, NMUR1, NOL4, NOTCH4, NPAS1, NPC1, NR0B2, NR1H4, NR1I3, NRROS, NSUN5, NT5DC2, NTS, NUF2, NUGGC, ODAD3, OSBPL10, OSTC, OTOP2, OVGP1, PACSIN1, PADI2, PAPSS2, PAQR5, PAQR7, PARP15, PBK, PCDH11X, PCDH15, PCED1B, PCSK4, PDIA5, PDK4, PDZK1IP1, PEAK3, PFKFB3, PGF, PGM2, PHACTR3, PHOSPHO1, PIGR, PIK3AP1, PIK3R5, PIM1, PIMREG, PIP4K2A, PKP1, PLA1A, PLAT, PLCG1, PLEK, PLEKHG3, PLIN1, PLK3, PLSCR4, PLXNB1, PLXNC1, PLXND1, PMF1, PMFBP1, PNP, POF1B, POLD1, POLD2, POU2F3, PPP1R15A, PPP1R16B, PPP1R26, PPP1R3F, PRDM16, PRDX4, PRKCH, PRMT2IP, PROCR, PTER, PTGER4, PTGES, PTGR1, PTGR2, PTPRE, PTPRJ, PTPRR, PVRIG, PYGM, PYY, RAB27A, RAB37, RAD54B, RAD54L, RALGAPA2, RAP1GDS1, RAPGEF2, RAPGEF4, RAPGEF5, RASA3, RASA4B, RASAL1, RASGEF1B, RASGRP3, RAVER2, RBMS1, RBP2, RCN2, REEP2, REEP6, RETREG1, REXO5, RFESD, RGS14, RHEX, RIMBP2, RINL, RIPK3, RMI2, RNF125, RNF128, RNF144A, RNF149, RNF183, RNF207, ROBO1, RORC, ROS1, RUNDC3B, RUNX1T1, RXRG, S100G, S1PR1, S1PR5, SATB2, SCAMP5, SCARB1, SCIMP, SCMH1, SCN11A, SCN2B, SDK2, SDSL, SEC14L2, SELL, SEMA4D, SEPTIN3, SERPINE1, SERPING1, SERPINI1, SETD1B, SETD7, SFMBT2, SFTPD, SGPL1, SH2D1A, SH3BP2, SHCBP1, SHROOM1, SIDT2, SIPA1L1, SIPA1L2, SIX4, SKAP1, SLAMF7, SLAMF8, SLC13A1, SLC14A1, SLC16A6, SLC19A2, SLC19A3, SLC1A1, SLC20A2, SLC22A13, SLC22A3, SLC23A1, SLC24A4, SLC25A4, SLC26A3, SLC2A7, SLC2A8, SLC38A6, SLC45A4, SLC46A1, SLC4A3, SLC51A, SLC52A3, SLC5A12, SLC5A4, SLC5A9, SLC60A2, SLC6A14, SLC7A3, SLC7A8, SLC9A7, SLC9A9, SLCO3A1, SLFNL1, SNCG, SNX31, SORL1, SPAG5, SPP1, SPTBN5, SPTLC3, SQLE, SRGN, SRL, SSH2, SSX2IP, ST3GAL4, ST6GAL1, ST6GALNAC1, STAC2, STAP1, STARD5, STAT4, STMN1, STRA6, STX7, STYK1, SULF2, SULT1C4, SUOX, SYPL1, SYT12, SYT2, SYT6, TAF4B, TAF6L, TAS1R1, TAS1R3, TBX21, TCF3, TCF7, TDRD1, TEAD4, TEC, TENT5C, TESPA1, TET3, TF, TFF2, THBD, THBS4, THEMIS2, TIAM1, TIGD3, TIMELESS, TLR7, TLR8, TLR9, TM4SF20, TM7SF2, TMCO4, TMEM117, TMEM178A, TMEM204, TMEM215, TMEM229B, TMEM26, TMEM61, TMEM71, TMEM74, TMEM86B, TMIGD1, TMPRSS15, TNFRSF11A, TNFRSF11B, TNFRSF4, TNFSF11, TNFSF13B, TOPBP1, TOX2, TPCN1, TRAF3IP2, TRAFD1, TRAT1, TREH, TRERF1, TRH, TRIM42, TROAP, TRPM6, TRPV2, TSPAN1, TSPAN13, TSPAN5, TTC7B, TTLL6, TUBA4A, TUBA8, TVP23A, TWF1, TXN, UBASH3A, UBASH3B, UGCG, UHRF1, UMODL1, UNG, UPB1, UPK1B, UPP2, VASH1, VAT1, VDR, VEZT, VIPR1, VPREB1, VXN, WDR76, WDR77, WEE1, WHRN, WWC2, XCL1, XKR5, XPNPEP2, XRRA1, XYLB, YBX3, ZAN, ZAP70, ZBTB7C, ZCCHC18, ZDHHC17, ZFR2, ZGLP1, ZNF175, ZNF366, ZNF608, ZNF618, ZP3, ZSWIM5, ZSWIM9, ZWINT
Column: 41598_2018_27019_MOESM9_ESM.xlsx-diffexpr_genes_PPIvsPPJ-Unnamed_3
Caption: 3. The complete lists of DE genes is available in Supplementary Tables S6 to **S8**  Supplementary Table S8

Genes (814): ABAT, ABCB1, ABCB10, ABCB6, ABCD1, ABCG2, ACADSB, ACCS, ACSL3, ACSM5, ACSS1, ADA, ADAMTSL5, ADAP2, ADARB2, ADCY4, ADGRE1, ADGRE2, ADGRF1, ADGRG5, ADGRG6, ADGRG7, ADRA2A, AFF2, AHCYL2, AHR, AICDA, AIPL1, AIRE, ALDH1A2, ALDH5A1, ALDOC, ALOX15, ALOX5, ALS2, AMN, AMOT, ANGPT2, ANKRD55, ANXA13, AP3B2, APOC3, AQP10, AQP11, ARHGAP15, ARHGAP31, ARHGEF3, ARID5A, ASAH2B, ASPM, ASS1, ATCAY, ATP10B, ATP10D, ATP1B3, ATP2A3, ATRN, AURKB, B3GNT5, B4GALT3, BAD, BATF, BCL11B, BCL6, BDH2, BIN1, BLNK, BLTP3B, BPI, BPNT1, BRD3, C17orf78, C1orf162, C2, C2CD2, C3, C4A, C4BPA, C4BPB, C9, CA12, CABLES2, CAND2, CAPN5, CARD14, CASP6, CASQ1, CASS4, CAT, CBX2, CCDC181, CCK, CCL17, CCL19, CCL20, CCL22, CCNB2, CCNG2, CCP110, CCR10, CCR5, CCR7, CCR9, CD1D, CD1E, CD2, CD200, CD247, CD27, CD28, CD2AP, CD38, CD3D, CD3G, CD4, CD40LG, CD5, CD6, CD79B, CD8A, CD8B, CDA, CDC20, CDC45, CDC6, CDCA3, CDCA7, CDH23, CDH7, CDHR1, CDK2, CDKN2C, CDT1, CEACAM21, CEMIP2, CEP78, CES1, CFAP20DC, CFHR3, CHI3L1, CHIA, CHN2, CHRNB1, CHST12, CHST13, CHST15, CHTF18, CIITA, CKAP2, CKAP2L, CLCF1, CLCN1, CLCN4, CLDN10, CLINT1, CLMB, CLVS2, CMKLR2, CNDP1, CNNM1, CNR2, CNTNAP1, COMMD4, COXFA4L2, CPE, CPM, CPNE8, CPO, CR1, CREB3L1, CREB3L2, CREB3L3, CRELD2, CRTAM, CSF2RB, CTH, CTLA4, CTSL, CTSW, CUBN, CXCL16, CXCR3, CYP11A1, CYP1A1, CYP26B1, CYP2B6, CYP2C18, CYP2D6, CYP2W1, CYP4F11, CYSRT1, CYSTM1, CYTIP, DAPL1, DCTD, DDC, DEGS1, DEGS2, DENND2D, DEPDC5, DES, DHRS1, DHRS4, DIO1, DLGAP5, DLL1, DMBT1, DNAH1, DNAJB1, DNMT3A, DOCK10, DOCK9, DOK1, DPEP1, DRC10, DTX1, DUSP10, DUSP4, DYNLT3, DYRK4, E2F1, E2F8, EBF4, EDA, EEIG2, ELK3, ENC1, ENPP2, ENPP3, ENPP5, ENPP6, ENPP7, EOGT, EPHB6, EPHX1, EPS8L1, ERMP1, ETHE1, EVI2A, EVI2B, EZH2, F2RL1, FABP1, FABP6, FADS3, FAM171B, FAM222A, FAM43B, FAM81A, FAXDC2, FBN3, FBXL4, FBXO48, FCER1A, FCGBP, FCRL5, FCRL6, FCRLA, FCRLB, FES, FGD6, FGF14, FGF19, FGFBP1, FGR, FIRRM, FKBP11, FLT3, FLVCR1, FMNL2, FMO3, FOLH1, FOXM1, FOXP1, FOXP3, FUT5, FXYD5, FYB1, FYN, G2E3, GABRA4, GAL3ST3, GALC, GALM, GALNT12, GATA3, GATA4, GATM, GBA3, GCA, GCG, GCK, GCKR, GCLC, GCNT4, GCSAM, GFI1B, GFRA3, GHR, GHRL, GIMAP8, GIP, GLDC, GLS, GLTPD2, GLYCTK, GMNN, GNA15, GNB5, GPAT3, GPD1L, GPR155, GPR156, GPR15LG, GPR162, GPR174, GPR183, GPR34, GPR42, GPR82, GPX2, GRAP2, GRB7, GSDME, GSE1, GSTA5, GSTM3, GSTO1, HAP1, HCK, HEG1, HELLS, HEMGN, HENMT1, HINT3, HIPK3, HJURP, HLA-DQB1, HMGB2, HOMER2, HOPX, HOXA2, HOXA3, HOXA4, HOXA5, HOXA7, HOXB6, HOXB7, HOXB8, HOXD3, HOXD4, HOXD9, HRH2, HSD11B2, HSD17B6, HSPA2, HYLS1, ICOS, IDO1, IFNGR1, IFT122, IGF2R, IGFBP4, IGLL1, IL12B, IL1RAP, IL21, IL2RA, IL2RB, IL4I1, IL6ST, IL7R, INPP4B, INPP5F, IRF5, ITGA2, ITGA4, ITGA8, ITGB7, ITLN1, ITM2C, ITPK1, ITPR1, JAK3, JAML, JHY, KCNC3, KCNE1, KCNE3, KCNH6, KCNIP4, KCP, KDSR, KIF18A, KIF18B, KIF22, KIF2C, KIF5C, KLF4, KLHL24, KLRG1, KMT2C, KYAT1, KYNU, LACTB, LAMA3, LARP1, LAT, LBP, LCP2, LCT, LDLRAP1, LEF1, LIG1, LILRA4, LIX1, LMAN1, LMO2, LMO4, LPCAT3, LPIN1, LRP11, LRRC10B, LRRC19, LST1, LTA4H, LTBP2, LYPD8, LYZ, MAFF, MAN1C1, MAP3K15, MAP3K5, MAPK4, MAPT, MATN4, MCOLN2, MCTP2, MDFI, MDN1, MED25, MEF2B, MEGF9, MEP1A, MGAT5, MIER3, MISP, MLC1, MLN, MMP10, MMP11, MMP25, MPP2, MPP4, MRNIP, MROH7, MSC, MSI1, MSMO1, MTMR7, MTR, MUC20, MUC4, MXD3, MYBL1, MYBPH, MYC, MYL4, MYO1E, MYO1F, NAALADL1, NBEAL2, NCAPH, NCCRP1, NDC80, NEIL3, NEK1, NEU3, NFATC1, NFE2L2, NFKBID, NIBAN1, NIPAL4, NMUR1, NOL4, NOTCH4, NPAS1, NPC1, NR0B2, NR1H4, NR1I3, NRROS, NSUN5, NT5DC2, NTS, NUF2, NUGGC, ODAD3, OSBPL10, OSTC, OTOP2, OVGP1, PACSIN1, PADI2, PAPSS2, PAQR5, PAQR7, PARP15, PBK, PCDH11Y, PCDH15, PCED1B, PCSK4, PDIA5, PDK4, PDZK1IP1, PEAK3, PFKFB3, PGF, PGM2, PHACTR3, PHOSPHO1, PIGR, PIK3AP1, PIK3R5, PIM1, PIMREG, PIP4K2A, PKP1, PLA1A, PLAT, PLCG1, PLEK, PLEKHG3, PLIN1, PLK3, PLSCR4, PLXNB1, PLXNC1, PLXND1, PMF1, PMFBP1, PNP, POF1B, POLD1, POLD2, POU2F3, PPP1R15A, PPP1R16B, PPP1R26, PPP1R3F, PRDM16, PRDX4, PRKCH, PRMT2IP, PROCR, PTER, PTGER4, PTGES, PTGR1, PTPRE, PTPRJ, PTPRR, PVRIG, PYGM, PYY, RAB27A, RAB37, RAD54B, RAD54L, RALGAPA2, RAP1GDS1, RAPGEF2, RAPGEF4, RAPGEF5, RASA3, RASA4B, RASAL1, RASGEF1B, RASGRP3, RAVER2, RBMS1, RBP2, RCN2, REEP2, REEP6, RETREG1, REXO5, RFESD, RGS14, RHEX, RIMBP2, RINL, RIPK3, RMI2, RNF125, RNF128, RNF144A, RNF149, RNF183, RNF207, ROBO1, RORC, ROS1, RUNDC3B, RUNX1T1, RXRG, S100G, S1PR1, S1PR5, SATB2, SCAMP5, SCARB1, SCIMP, SCMH1, SCN11A, SCN2B, SDK2, SDSL, SEC14L2, SELL, SEMA4D, SEPTIN3, SERPINA3, SERPINE1, SERPING1, SERPINI1, SETD1B, SETD7, SFMBT2, SFTPD, SGPL1, SH2D1A, SH3BP2, SHCBP1, SHROOM1, SIDT2, SIGLEC10, SIPA1L1, SIPA1L2, SIX4, SKAP1, SLAMF1, SLAMF7, SLAMF8, SLC13A1, SLC14A1, SLC16A6, SLC19A2, SLC19A3, SLC1A1, SLC20A2, SLC22A13, SLC22A3, SLC23A1, SLC24A4, SLC25A4, SLC26A3, SLC2A7, SLC2A8, SLC38A6, SLC45A4, SLC46A1, SLC4A3, SLC51A, SLC52A3, SLC5A12, SLC5A4, SLC5A9, SLC60A2, SLC6A14, SLC7A3, SLC7A8, SLC9A7, SLC9A9, SLCO3A1, SLFNL1, SNCG, SNX31, SORL1, SPAG5, SPP1, SPTBN5, SPTLC3, SQLE, SRGN, SRL, SSH2, SSX2IP, ST3GAL4, ST6GAL1, ST6GALNAC1, STAC2, STAP1, STARD5, STAT4, STMN1, STRA6, STX7, STYK1, SULF2, SULT1C4, SUOX, SYPL1, SYT12, SYT2, SYT6, TAF4B, TAF6L, TAS1R1, TAS1R3, TBX21, TCF3, TCF7, TDRD1, TEAD4, TEC, TENT5C, TESPA1, TET3, TFF2, THBD, THBS4, THEMIS2, THNSL2, TIAM1, TIGD3, TIMELESS, TLR7, TLR8, TM4SF20, TM7SF2, TMCO4, TMEM117, TMEM178A, TMEM204, TMEM215, TMEM229B, TMEM26, TMEM61, TMEM71, TMEM74, TMEM86B, TMIGD1, TMPRSS15, TNFRSF11A, TNFRSF11B, TNFRSF4, TNFSF11, TNFSF13B, TOPBP1, TOX2, TPCN1, TRAF3IP2, TRAFD1, TRAT1, TREH, TRERF1, TRH, TRIM42, TROAP, TRPM6, TRPV2, TSPAN1, TSPAN13, TSPAN5, TTC7B, TTLL6, TUBA4A, TUBA8, TVP23A, TWF1, UBASH3A, UBASH3B, UGCG, UHRF1, UMODL1, UNG, UPB1, UPK1B, UPP2, VASH1, VAT1, VDR, VEZT, VIPR1, VPREB1, VXN, WDR76, WDR77, WEE1, WHRN, WWC2, XCL2, XKR5, XPNPEP2, XRRA1, XYLB, YBX3, ZAN, ZAP70, ZBTB7C, ZCCHC18, ZDHHC17, ZFR2, ZGLP1, ZNF175, ZNF366, ZNF608, ZNF618, ZP3, ZSWIM5, ZSWIM9, ZWINT
Column: 41598_2018_27019_MOESM9_ESM.xlsx-diffexpr_genes_PPIvsPPJ-Unnamed_4
Caption: 3. The complete lists of DE genes is available in Supplementary Tables S6 to **S8**  Supplementary Table S8

Genes (42): ALDH1A2, ATP10B, CDK6, CIITA, CUBN, CUX1, CYP2C18, CYP4F3, DENND3, DIAPH3, DYNC1H1, EDEM1, ENPP3, FBN3, GRHPR, HSPG2, IPCEF1, LRP1, MCTP2, MOXD1, MYH11, NBEAL2, NLK, OBSCN, PPARA, PRSS3, PRTG, ROBO3, SERPINB9, SESN1, SI, SIPA1L2, SLC17A8, SLC40A1, SRGAP3, ST7, SZT2, TBC1D4, TEP1, THBS4, THNSL2, UTRN
Column: 41598_2018_27019_MOESM9_ESM.xlsx-diffexpr_genes_PPIvsPPJ-Unnamed_5
Caption: 3. The complete lists of DE genes is available in Supplementary Tables S6 to **S8**  Supplementary Table S8

Genes (641): ABCA13, ABCC1, ABCC4, ABCC5, ABCF1, ABCG2, ABI3BP, ACAD10, ACAD9, ACAP2, ACBD3, ACP1, ACTL7B, ACTN1, ACTR6, ADAM9, ADAMTS7, ADCY9, ADGRE2, ADGRE3, AFF1, AFG2A, AGBL2, AGO3, AKAP13, AKAP7, ALDH1A2, ALDH1A3, ALDH7A1, ALDOB, ALG9, ALS2CL, ANKRD26, ANXA3, ANXA6, AP3B1, ARF1, ARHGAP10, ARHGEF10L, ARHGEF28, ARHGEF6, ARID1B, ARMC8, ARSB, ASCC3, ATG2B, ATL3, ATP10B, ATP1A1, ATP2A2, ATP5PD, ATP6V1G1, ATRIP, ATXN7, ATXN7L3, BAG4, BBIP1, BCKDHB, BLK, BLMH, BNIP2, BRAP, BTN1A1, BUB1B, BZW2, C16orf96, C2CD5, C4BPA, C5orf34, C6, C6orf132, CAPN13, CC2D1B, CCNL1, CD300LB, CD81, CDK6, CDK9, CDKN3, CDV3, CENPB, CENPU, CEP350, CETN2, CFAP20DC, CFAP91, CGNL1, CHD6, CIITA, CIT, CKAP5, CLASP1, CLCN3, CLEC1B, CLPB, CNIH1, CNOT10, CNST, CNTNAP2, COBL, COG3, COL15A1, COL1A1, COL27A1, COL4A5, COL6A6, COP1, COQ8B, CPM, CRACD, CRYM, CS, CSE1L, CSF1R, CSF2RA, CSTF3, CTDSPL2, CUBN, CUL2, CUTA, CUX1, CYB5R4, CYP2C18, CYP2J2, CYP3A4, CYP4F3, DAPK1, DAPP1, DBF4B, DBN1, DBR1, DCAF5, DDX10, DDX11, DENND1A, DENND3, DENND5B, DEPDC1B, DGKB, DGKG, DHTKD1, DHX38, DHX57, DHX9, DIAPH2, DIAPH3, DIS3, DIS3L2, DLGAP4, DNAJB6, DNAJC1, DNAJC18, DNAJC8, DNASE1L3, DNMT3A, DOC2A, DOCK1, DOCK2, DOCK7, DTNA, DUXB, DYM, DYNC1H1, DYNC2H1, DYRK3, EDEM1, EFL1, EGF, EHBP1, EHD1, EHD4, EHHADH, EIF2AK1, EIF2AK4, EIF4A1, EML2, ENPP3, EPB41, EPB41L4B, EPB41L5, ERN2, ERVV-2, ETV5, EVC, EXOC3, EXOC4, EXOSC8, FAM120C, FARS2, FBN3, FCHO2, FERMT2, FFAR2, FGD3, FGFR2, FHIP1A, FHOD1, FLI1, FNBP4, FNTA, FOSL2, FOXJ3, FOXP1, FSIP2, FYB2, GABPA, GALNT6, GINM1, GLB1, GLI3, GNAQ, GON4L, GORAB, GPA33, GPATCH8, GPHRA, GPR183, GRAMD1B, GRHPR, GRIK5, GRPEL1, GSTP1, GSTT1, GUCY1B1, GUCY2C, GZMB, H2AC12, H3-3A, H4C1, HACD1, HEBP1, HEG1, HERC6, HERPUD2, HHIP, HIKESHI, HIPK2, HK1, HLA-A, HM13, HMGB2, HMGB3, HSPG2, HUNK, HYCC2, ID3, IDH3B, INPP5D, INTS9, IPCEF1, IPO9, IQGAP2, IRAK2, IRF4, ISG15, ISY1, ITGA6, ITGAE, ITPR2, KATNA1, KBTBD6, KBTBD8, KCNAB2, KDM2B, KDM5A, KDM5B, KDM6B, KIAA0586, KITLG, KLF5, KLHL17, KLHL18, KLHL5, KPNA4, LAMA4, LAMTOR5, LAPTM4A, LARP1, LARS2, LCA5L, LCOR, LDLR, LILRB5, LIMA1, LIN9, LMBR1, LNPK, LNX1, LONP2, LOXL2, LPP, LPXN, LRBA, LRP1, LRP2, LY75-CD302, MAD1L1, MADD, MALRD1, MAML2, MAP2K1, MAP2K2, MAP2K5, MAP3K4, MARK1, MARK3, MARVELD2, MBD5, MCCC2, MCM9, MCTP2, MEAF6, MEGF11, MEIS1, MFF, MFHAS1, MGA, MGST2, MITF, MNMIP1, MOB1A, MOXD1, MRC1, MRGPRX1, MROH1, MRPL3, MRTFB, MTA3, MTCL1, MTMR12, MTMR9, MTUS1, MUC2, MXI1, MYH11, MYH14, MYL12B, MYO1A, MYO5B, NBEAL2, NCOR1, NEDD4, NEDD4L, NFE2L1, NGEF, NGFR, NID1, NLK, NLRC5, NLRP1, NNT, NPNT, NRF1, NRG1, NSD1, NUBPL, NUDT21, NVL, OBSCN, OGN, ORC5, OTOF, PAK2, PAK6, PARD3, PARP4, PATJ, PCDHGA2, PCDHGA5, PCSK6, PDE1C, PDE4D, PDE4DIP, PDE8A, PDGFRA, PDLIM7, PDPK1, PDPR, PDZD7, PHF20, PHF21A, PHLDB1, PI4K2B, PIK3CA, PIK3R4, PIP5K1B, PJA2, PLCB2, PLCB4, PLEKHA5, PLEKHB2, PNISR, PNKD, PNPLA8, POC1B, POGK, POLA1, POLH, POLR1D, POLR3B, PPARA, PPIP5K2, PPP1R9A, PPP2R3A, PPP3CA, PPP3CC, PRAG1, PRDM2, PRKACB, PRKAG2, PRKCB, PRKCH, PRKD1, PROS1, PRPF18, PRSS1, PRSS3, PRTG, PSMD6, PTK2, PTMA, PTMS, PTPN2, PTPRC, PTPRD, PTPRF, PTPRM, PTPRR, PTPRS, QTMAN, R3HDM1, R3HDM2, RABGAP1, RABGAP1L, RALGAPA1, RAPSN, RASAL3, RASEF, RBM10, RBSN, RCAN3, RDH10, RERE, RFT1, RFTN1, RFTN2, RGS3, RMC1, RNF213, RNF8, RNGTT, ROBO3, ROS1, RPE, RPL12, RPL13A, RPL15, RPL27A, RPL31, RPL36A, RPL7, RPL7A, RPLP1, RPS15A, RPS17, RPS2, RPS23, RPS24, RPS25, RPS27, RPS3A, RPS6, RPS6KC1, RPSA, RPTOR, SAA1, SAMM50, SCFD2, SCLT1, SCML4, SDHAF1, SEC23IP, SEM1, SEMA3C, SENP6, SERINC1, SERPINB9, SESN1, SF3B3, SGCE, SGK3, SH2D3C, SH2D4A, SH3TC2, SHCBP1, SI, SIGLEC5, SIK2, SIL1, SIPA1L2, SKAP1, SLC17A8, SLC23A2, SLC25A12, SLC27A2, SLC37A3, SLC39A11, SLC40A1, SLC44A3, SLC49A4, SLC6A20, SLC71A1, SLC7A1, SLC7A3, SLC9A3, SLF1, SMARCAL1, SMOX, SMURF2, SND1, SNRNP200, SORL1, SP100, SPAST, SPEG, SPOP, SRGAP2, SRGAP3, SS18L1, ST3GAL5, ST7, STAB2, STAG1, STARD9, STAU1, STAU2, STK10, STK36, STK4, SUGCT, SYTL3, SZT2, TADA2A, TAF15, TBC1D4, TBCK, TCEA3, TCP11L2, TEP1, TFPI, TGFBR2, THADA, THBS4, THNSL2, THRAP3, TIAM2, TIMM21, TINAG, TM9SF4, TMED3, TMPRSS13, TMPRSS2, TMTC2, TNC, TNFRSF10C, TNIK, TNRC6A, TNS1, TNS2, TNXB, TOMM40, TOMM70, TOR1AIP1, TP73, TPCN1, TPT1, TRDMT1, TRIM47, TRIO, TRMT13, TSC22D1, TSG101, TTLL4, TTN, TTR, TUBB6, TXNDC5, UBE2E1, UBE3C, UBR1, UBR2, UBR5, UGGT1, UGGT2, UGT2A2, UGT2B4, UGT8, ULK2, UNC5C, USP15, USP3, USP32, USP9X, USPL1, UTRN, UVRAG, VAC14, VAT1, VCPIP1, VPREB1, VPS13C, VPS13D, VPS35L, VPS50, WDR17, WDR7, WNK2, XPO1, YBX1, YIPF5, ZC3H3, ZC3H4, ZCCHC17, ZDHHC17, ZEB1, ZFAND3, ZFR, ZNF169, ZNF184, ZNF268, ZNF33B, ZNF37A, ZNF418, ZNF420, ZNF462, ZNF521, ZNF630, ZNF709, ZNF784, ZNF813, ZNF814
Column: 41598_2018_27019_MOESM2_ESM.xlsx-Supplementary_Table_S1-Unnamed_5
Caption: using the Trimmed Mean of M-values normalization method (TMM)18 implemented in edgeR (Supplementary Tables **S1**)  Supplementary Table S1

Paper: PMC5998120 (part 2 of 3)
